Paper: PMC11473955
Gene lists read by software from the paper's tables and supplementary files (Rummagene). Names were converted to human gene symbols, whatever the organism studied; row order is not kept.

Column: 41598_2024_75637_MOESM2_ESM.xlsx-Proteins-Unnamed_2
Genes (30): VDAC2, HP, H2AZ2, FMO4, EIF4A1, RAG2, EEF1G, EIF2S2, F10, KRT3, SLC25A4, ACTB, HSP90B1, ACTA2, PKM, VDAC3, PPIA, ANXA1, YWHAQ, GAPDH, ALDOA, KRT12, H3-3A, C3, H1-4, EEF1A1, TPM2, LDHA, ENO3, LDHB
